Paper: PMC8055453
Source: Rummagene, which extracts columns of genes from supplementary tables. Genes are given as human symbols even where the study used another organism, and not in the table's order.

Column: asj-2019-0285.nxml--Gene_name
Caption: markers (cytochrome c [CYT-C]), and glyceraldehyde 3-phosphate dehydrogenase (GAPDH) as a housekeeping gene [24] (**Table 3**)  List of primer sequences used for gene expression studiesTNF-αIL-1βIL-6IL-2IL-10MMP-2MMP-3ADAMTS-5a)IGF1RCYT-CCOL9A1GAPDH
Genes (9): ADAMTS5 COL9A1 GAPDH IGF1R IL10 IL2 IL6 MMP2 MMP3
